Source: Rummagene, which extracts columns of genes from supplementary tables. Genes are given as human symbols even where the study used another organism, and not in the table's order.

Genes (1538): FCGR2A, CD163, TNFRSF1B, CBLL1, VPREB3, JUP, PBX1, GADD45A, LPCAT2, SAT1, GPI, MFSD1, FUCA2, CYB561A3, TNFRSF10C, CAPG, DAD1, TBXAS1, TRIM22, STAT6, PCLAF, CAST, CD83, NOP56, SNAP23, CCT5, YARS1, RNF130, GMNN, LASP1, PAG1, RAB5C, SNX18, GLUL, MAFG, S100A4, CAPZA1, RP2, IFI27L2, ANXA2, ENTPD1, ADGRE5, PILRA, LIN7A, CD68, CPEB4, LCN6, EMC3, VAMP3, PIP4P2, PRDX4, FABP5, ZNF281, DDIT4, REEP4, IDI1, ANXA3, GABARAPL2, LPCAT3, TPX2, ATP5MC1, ZNF593, PRTFDC1, SMIM1, CYP1B1, CCPG1, SRPK1, NPC2, MXD1, EPSTI1, ARFGAP2, CTSC, KCNK17, DNTTIP2, GCA, ASAP1, GNB5, MCM4, KCTD12, PIK3AP1, PTPRE, LILRA5, RAB31, SERINC1, TNFRSF4, PIM3, CDC42SE1, LHPP, FBXL5, COL17A1, DMTN, CORO1B, HLA-DRA, FKBP1A, LAMTOR2, CXCR2, IRAK4, ATP6V0E1, MPIG6B, BLNK, LILRA6, IRF8, TLR2, ATP11A, HIPK2, LRRK2, RASSF5, PRSS57, BLVRB, TSPAN32, ACOT9, SERPINA1, CSTB, RPIA, WSB1, TPI1, P2RX1, CCNG2, PAX5, FLOT1, SLC2A5, FAM107B, ARPC5, GBE1, MYD88, PLIN2, TOP1, IFITM1, TFRC, MAP7, DPYD, AREG, TUBA4A, HLA-DOB, DCK, FBP1, RHAG, FAM178B, CMTM7, HLA-DRB1, PLAC8, LGALS1, HPS4, MPEG1, CMC1, OSTF1, RELT, HSP90B1, HLA-DQB1, MSRA, NT5C3A, VCL, DBNL, SPI1, PLP2, THEMIS2, RBM47, CTDSPL, SPON1, ARFGEF1, G0S2, WDR26, LILRB3, SULF2, KLF3, IGSF6, TOR1A, TRABD, VASP, SIRPA, CYTL1, HLA-F, DHX30, PRDX5, TENT5A, MYO1G, PYCARD, CPNE2, MRPS25, MGST1, VWF, PDIA6, SDCBP, HSPE1, ATP6V0D1, CYBA, TNFRSF14, CNPY3, GMPR, NAGA, RAB5B, BCL2L1, MAP1LC3A, ZFP36L1, PPP2R5A, RILPL2, MMP9, CORO1A, CIITA, OSCAR, METTL9, AIF1, GET1, SERPINB2, SEPTIN7, MYO1F, RBL2, ATP11B, GNA13, ECE1, OLR1, TNFAIP8, RBPMS2, ORM1, PDIA5, ADIPOR1, LILRA2, DNTTIP1, BAZ1A, SFT2D1, SRRM1, ARPC2, ACTR3, WARS1, PPP1R3B, TACC3, LAMTOR4, CD72, FRAT2, STK38, KCNJ15, FAR1, LYAR, PIK3CD, HIGD1A, MANSC1, FCGRT, CD84, ASGR1, NINJ1, FCER2, ARF6, IARS1, NUP214, PGS1, HIRIP3, SMPDL3A, LDHA, PLEKHA2, DNAJC9, GNG2, GABARAPL1, PTAFR, SLC44A1, MVP, BID, TSPAN2, UBE2J1, CDK4, HMGN2, DNAJC15, RHOF, CAVIN2, CENPW, DUT, MED9, BCL11A, PAICS, P2RY13, TCF4, TMBIM1, SDHB, SQSTM1, ARAP1, SLC25A37, TIFA, PPA1, SLC39A3, ARHGEF7, NIBAN3, AKAP19, SOCS2, TST, CTPS1, CXCL16, RGL4, ADA2, PLEKHB2, AIMP2, OAS1, FKBP15, UBALD2, SH3GLB1, OAT, SECISBP2, TARS1, MED12L, PGRMC1, LCP1, FCN1, CSF2RB, PCGF5, CCDC85B, PF4, MCL1, TFR2, ZNF559, FPR2, GLT1D1, MMP25, FOSB, MARCKS, FPR1, TGOLN2, NLRC4, ARPC3, GP1BA, STEAP4, PSME3, SLA2, KLF2, CLEC5A, COX17, NLRC5, ARHGAP18, DNASE2, QRSL1, AHNAK, CCR1, SH3KBP1, SELPLG, SPNS3, PLXNB2, JOSD2, PTPRC, POLR2E, NDUFAF3, VDAC3, TUBB6, CIAO2A, LTF, FOSL2, HSPA1A, IER3, GFM1, ATP5F1E, RNASET2, PLEKHO1, LCP2, ADI1, ADGRE2, CLEC7A, DEPP1, CEBPB, LAMP1, LPXN, ANPEP, ACOX1, SCARB2, KIAA0232, UBC, TGFB1I1, CTSA, CIB1, ATP6V0B, SNX5, LGMN, SIGLEC9, NXF1, RSU1, FADS1, CAMK1, RNF149, ATP1B3, HES1, HMOX1, CPD, RTN3, TCP1, FHL2, RHPN1, RIPOR2, TPM1, ZWINT, FKBP2, FKBP4, SOCS3, PTTG1, SGK1, OTULINL, CFLAR, OLFM4, KPNA2, HK3, CTSH, BANK1, TNFAIP6, CACYBP, XPNPEP1, MAPK14, TFF3, AMPD3, CDK1, SLC30A5, HEXB, EMB, CEACAM3, GRB2, MSN, RNF13, GNG5, TMEM71, DGAT2, LY96, CFD, LMO4, MGAM, MYC, NPTN, STX3, WIPF1, EMD, SRGN, MEF2A, RCBTB2, TOP2A, CAMTA1, TMEM50A, REEP5, MS4A2, CMTM2, PSMB9, TMEM176A, TPST2, CYBB, MYL4, ADAM8, NFAM1, TCF3, DHFR, CAPZB, BST1, CNN2, CREB5, HIF1A, PPP1R18, SH2D3C, TCIRG1, MZT1, NEIL1, DCXR, FCRL1, TTC27, CCR2, GNG11, ITM2B, IRAK3, MSRB1, PCMT1, EVI2A, DTYMK, PTPN6, CSF3R, CCNB2, NOP16, CCNB1, HP, TUBA1C, S100Z, FOS, ALDH3B1, FLOT2, SUSD3, RTN4, BAG1, ACRBP, RFLNB, IFITM3, ACP5, STX11, TC2N, PER1, ATP5IF1, RHOA, FOLR3, CNST, GLRX, IRS2, STOM, RAB10, FCGR3A, CYTH4, PGLYRP1, HLA-A, GYG1, APOBEC3G, MYL6, VPREB1, PSMD6, SCPEP1, SCO2, ATF7IP2, HLA-DMB, HLA-DMA, ADAM10, RHOH, RNF141, GPR65, ATP6AP2, H2AZ1, EVI2B, PRSS2, UBE2C, CLEC4E, KLF7, PADI4, CENPM, PDE4B, HCLS1, ITGAL, AURKB, ANXA5, FCAR, LY9, CLEC12A, EIF5A, PNRC1, ITGAX, STK17B, METRNL, CKS1B, SIRPB1, TYMP, CAPZA2, PLEKHO2, MARCO, STAT1, WDR1, JUNB, PDIA3, GABPB1, PTPN18, TIPE2, HCST, GOLGB1, EFHC2, CA4, UTRN, DPH3, CALU, CTSS, CHTOP, FCGR3B, EVL, ARPC1B, OAZ1, NIPSNAP2, MRPL14, RBP7, SRSF7, RXRA, EFHD2, JMJD6, MT1X, TIMP2, FMNL1, HBB, CD36, DBI, IFITM2, HDGF, F5, SEMA4A, SOX4, AKIRIN2, GAB1, PSTPIP2, LILRA1, GRAP, IQGAP1, ESAM, EMILIN2, ERP44, NCOA4, FGR, TPP1, CYRIA, CYB5R4, SLC43A3, ZYX, MNDA, TSC22D1, FLNA, SON, ANK1, VNN1, CLIC1, GLA, APOBR, LTB, DCAF8, ZDHHC3, EHD1, TAP1, PCBP1, MS4A3, AVP, ZNF655, RAB8B, PPBP, IL17RA, FERMT3, C19orf38, DPP8, LYN, NR4A2, MPST, LGALS3BP, TMEM14C, MID1IP1, YWHAB, FFAR2, GAPT, MPZL3, KLF6, CKS2, MTRR, TRIB1, PCNA, NAA38, PDCD2, PRKAA1, CRHBP, ZFP36, NICOL1, LAIR1, CHI3L1, BMX, S100A10, TP53I11, HMGB3, CD63, GPR160, RAB27A, PFKFB3, HLA-B, C5AR1, ZMPSTE24, POU2F2, EPOR, TP53I3, PCDH9, CD55, ARHGDIA, DNPH1, POLE2, LAPTM5, TSPO, NFKBIA, ODC1, CLU, DOCK8, CD86, RSBN1, ARRB2, ACTN1, VNN2, CYSTM1, DAZAP2, UROD, BIN2, MCM7, CENPU, ZNF106, GLIPR2, TK1, CFL1, TLN1, PHF20L1, MBD2, SLC66A3, HSPA8, PIM2, CALM3, LY86, XPO6, ICAM1, NUCKS1, ACTR2, PROK2, MMP8, CEACAM6, PRTN3, SPINK2, GIMAP4, CYRIB, BACH1, MYADM, GPBAR1, ALAD, CDC20, NOP10, STAB1, HVCN1, DEFA4, MS4A1, ARF4, CD79B, ZDHHC18, RANBP1, IL1B, CMAS, HPGDS, MKNK1, CD53, SOD2, COX8A, CPA3, GRK6, CLEC11A, CALM2, PSAP, SLC3A2, G6PD, TBCB, NCF1, MLXIP, TUBA1B, RRM2, NKG7, MCEMP1, DHRS9, CGRRF1, TUBB1, DEDD2, AP1S2, CEACAM1, SMARCD2, RASSF4, CASP3, CCND3, SPIB, CSGALNACT2, AARS1, GTF2B, EBNA1BP2, HGF, RAB11FIP1, H4C3, SACK1D, FLI1, TMEM176B, LGALS2, LZTFL1, ANXA11, CD52, CALM1, RAB1B, TBCD, MARCHF7, NAGK, S100A8, SORL1, UPP1, LST1, GRINA, SLC37A1, RAB27B, CAP1, RAD23B, FEN1, LGALS3, RNF166, LRRFIP1, GATA2, IKZF1, RPS6KA1, HSPA4, TYMS, AHSP, H1-2, C1orf162, SELENOT, ITGAM, PTGS2, CD151, SHKBP1, ZFAND5, NLRP3, MEGF9, C9orf72, ISCA1, MAFB, PDLIM7, FYB1, SMAP2, WBP2, ABTB1, SLC11A1, TRAF3IP3, TREM1, RAB38, RAP1A, GADD45B, KCNH2, AMPD2, AKR1B1, NME1, IFI6, PLK3, ELOC, ID2, TRAM1, POLE4, CCL3, EIF4G2, ATOX1, VMA21, MYL12A, CITED2, PHC2, B4GALT5, PECAM1, EMP3, NELFE, NSUN2, ITM2C, MANF, PYCR2, RHOC, SQLE, MTF1, MX2, HBEGF, CDKN3, LYST, NAMPT, PLXNC1, UBE2F, ADD3, PLBD1, FAM162A, PSMA7, SULT1A1, PLPP5, NFIL3, ELANE, CA2, ARHGAP21, CSF1R, HLA-DPB1, NET1, GPX1, ACP1, DEF8, DENND10, MAPK1, RAE1, GLIPR1, FUOM, FAM3C, GGH, COPZ1, FBXO7, LPGAT1, PCNP, LIPA, ATG3, PLAUR, CYFIP2, ERO1A, MKRN1, FCER1G, CDC42EP3, PPP1R12A, PEA15, FCGR2B, AHR, HDAC5, RUBCNL, ARL4C, MT2A, PLEK, PSMG1, APOC1, TENT5C, MAP1LC3B, LITAF, SDHD, CHMP1B, GAA, PGD, NECAP2, WAS, CLC, RCSD1, IFRD2, NIN, SNRPN, NCF4, CSRP1, SERTAD1, ZNF331, PDLIM2, SLA, SERPINB9, CKAP4, SERF2, SAR1A, ALOX5AP, VSTM1, CD22, TXNIP, TSPAN14, CPPED1, PRCP, EIF4EBP1, RHOG, CSRNP1, CEACAM8, MOB1A, SLC2A6, TNFSF13B, ASF1B, NCF2, SLC31A2, MICOS10, SPINT2, ARHGAP30, VMP1, HNRNPAB, CDKN1A, ALDH2, RAB32, RAB20, GSTP1, CTSB, SAMHD1, GNB1, NAXE, ATP6V1B2, LAT2, UROS, FBXW2, RIOK3, HMBS, CEBPD, HBA2, JAML, IFRD1, ACAD8, FBXO9, FTH1, DUSP6, REXO2, OSBPL8, LTA4H, MARCHF1, ILK, GPSM3, PKIG, VSIR, USB1, RAC2, CARD19, ITPRIP, S100P, PKM, SLC1A5, TMEM167A, MYH9, UNG, FCER1A, TRIB2, ARPC4, PDCD10, NSUN5, P2RX5, IRF2BP2, MPO, SLAMF7, DIAPH1, BOD1L1, AKNA, CKLF, IGFBP7, CFP, SLC16A3, CLINT1, TNIP1, PLSCR1, SPG21, GASK1B, KEAP1, AGTRAP, SH2B3, STXBP6, CXCL2, PRAM1, RAB8A, GP9, NDEL1, PTGIR, CIMAP1B, GMFG, PXN, FXN, TMEM91, TMBIM6, HRH2, LBR, DNAJB11, FAR2, CD44, FUS, CXCR1, HDAC2, RASGRP2, SYNE1, RPN1, MIDN, CD14, GPCPD1, EXD3, RGS2, CAB39, APOBEC3A, SLC39A8, ADA, SLC40A1, NDUFB9, HLA-DQA1, ATP1A1, SERPINB10, IL10RA, RAP1B, SEC61B, CDKN2D, TSC22D3, F13A1, CALHM6, LRP1, TMEM141, DNAJA2, ZBED11, CA1, SEC14L1, ISG20, CLEC4A, CEBPE, TOM1, TNFAIP2, TPD52, YIF1B, RNF40, ID1, RGS18, S100A12, CMTM8, LTB4R, PRKCD, CD48, ARG1, LGALS9, BLVRA, NRDC, CCT7, ABI3, DOK3, TMEM14B, PTPN22, PPP1R14A, SLC43A2, PREX1, STK10, RAB7A, CD58, LSM10, GSN, DDX39A, H2BC21, AZU1, TMEM154, STIM1, SEMA4D, TPSB2, ISG15, CXCR5, ITGB2, GPR183, RNASE3, PRKAR2B, NME4, LRRC25, CCDC107, TRAP1, HMGB2, RUFY1, BIRC5, ACY3, OFD1, LTBR, ABHD2, FOXO1, SATB1, MS4A4A, MAP3K8, CD177, ADSS2, UNC119, SYNGR2, RBM25, CR1, RUVBL1, GNG7, FCMR, QKI, APBB1IP, DUSP2, PPP1R15A, LCN2, CDA, BCL6, MCUR1, TESC, CSF1, RNF213, TGFBI, PCCB, CD37, CD300LF, MPC2, DYSF, MAX, MIF, CYP4F3, TYROBP, TREML1, PA2G4, ABCC4, TCN1, CD302, SMIM3, MZB1, CD4, LY6E, DUSP1, RASGRP3, ACTB, YPEL3, PARVB, NQO2, ID3, MRPS34, DKC1, MAP2K3, KTN1, SQOR, ASGR2, BTG1, SDF2L1, CSGALNACT1, CSK, RAB1A, HLX, BLK, DTD1, KLF10, MRPS26, COTL1, SLC7A7, UBE2T, PADI2, SPARC, DDX21, CAMP, ITGA2B, HSPA5, GNAI2, FADS2, EIF2S1, RNASE6, BCL2A1, CST3, HMGN1, SIGLEC5, RNF10, SH3BP2, IMPDH1, THBS1, PRMT2IP, RRN3, RAC1, GBGT1, C1QA, SSH2, SLC71A2, C3AR1, MTSS1, AGFG1, CD24, RGS19, PAPSS1, CPNE3, BTK, RASA3, JPT1, HNRNPH1, KYNU, EZR, FARS2, PTGS1, RHOB, RAB18, CHD1L, CST7, OTUD1, ACSL1, UBXN11, TAGAP, SH3BGRL3, ATF3, SERPINF1, HLA-DRB5, SMIM10, DNTT, SLC2A3, IL4R, NFKBIZ, MS4A7, PICALM, ADGRG3, IL10RB, RETN, KLF1, PDCD4, FGL2, MAD2L1, S100A9, HLA-DPA1, UGCG, MILR1, KIT, RNASE2, SVIP, CMTM6, HDC, GRN, TTYH3, IVNS1ABP, ERGIC1, TNFRSF18, LILRB4, ROGDI, PFKFB2, LRP10, OAZ2, GPR84, NPL, ZDHHC19, PPT1, STXBP2, WIPI1, RHEX, CD33, CAPN2, TMEM156, LGALSL, MINPP1, S100A6, DPPA4, PFN1, SELP, LRRC59, PRELID1, CD300C, NUSAP1, UBE2D1, HIGD2A, KLF13, USP3, GNB2, GSTO1, JUN, CTNNBL1, CLIC4, MTHFD2, CEACAM4, SLPI, NABP1, QSOX1, ENDOD1, DENND3, MRPL33, USP10, P4HB, QPCT, ASRGL1, EIF3J, UBA2, PPIP5K2, RGS10, HBD, GAR1, PSME2, PSTPIP1, CTSL, LIMK2, CASP1, SNRPG, GUCY1B1, LRPAP1, AOAH, NOTCH2, YWHAH, MMRN1, RGS1, MTDH, CTSG, ACAA1, CYTIP, DNASE1L1, KLF4, UBE2B, SMCO4, CRISP3, SRSF1, LRRFIP2, C1QBP, GPX4, SAMSN1, SAXO6, PNP, S100A11, DAAM1, HBA1, HNMT, SNX3, NRGN, APLP2, MSL1, RBMS1, BASP1, CCL5, HLA-C, HDHD3, RDH11, NUDT16L1, ASAH1, LYZ, SNCA, EIF4G1, SMC2, CALR, MS4A6A, DRAM2, CTSD, UTP18, CXCL3, ADGRE1, ARHGAP9, UBAP1, KLHL24, CD1D, GFI1B, CLEC4D, H2AC6, FCRLA, CMTM5, CAMKK2, CD19, IRF7, RPL22L1, IGLL1, TLR1, CD69, TUBA1A, CCR7, RAN, JCHAIN, MOB3A, CTSW, TIMP1, ALOX12, DOK2, SCIMP, MBOAT2, HNRNPK, MYDGF, ZEB2, PAFAH1B1, RUNX3, PNPLA2, CCL3L3, ALOX5, PYCR1, CORO1C, CPVL, PRC1, PPIB, CNIH4, MYLK, CXCL8, IL1RN, SEPTIN9, FCGR1A, APMAP, HCK, IFNGR1, TUBB4B, ABHD11, DEFA3, RNH1, AP2S1, NR4A1, SCFD2, TUBB, BPI, BRI3, PTPN12, AQP9, MGAT1, PRDX2, LAGE3, ZCCHC7, PELI1, NAAA, LRG1, PFDN2, PLD4, MGLL, CYCS, SECTM1, KCNE3, R3HDM4, TPSAB1, CD300E, CARD16, ELOVL7, GBP1, ADM, GNS, ZFR, PPIF, ACSM3, HOPX, IL1R2, ATP2C1, OSTC, CD9, TNFSF10, CD93, NUDT16, EHD3, MYL9, ADCY7, SYNGR1, MTPN, SLC6A6, SRA1, SLC45A3, TP53INP1, VCAN, CXCR4, TMEM243, DEGS1, RRM1, HEMGN, AGTPBP1, HMGB1, FBXW7, MRPS5, HBS1L, ALPL, SLC39A4, SMIM14, SLBP, GRK2, RAB5IF, DTWD2, LILRB1, NUMB, ANP32A, PDLIM1, LMNA, ZDHHC20, CD79A, CAPNS1, DDX5, BIRC3, PGK1, F2R, HPSE, CSTA, LLPH, PTEN, PDIA4, HEXIM1, ANKRD22, CRTAP, HSPD1, RAD51AP1, BLOC1S1, GATA1, PI3, CD300A, CX3CR1, TPM4, IFNGR2, MAPRE2, LSP1, PYGL, IER2, ATP6V1C1, SNX10, HERPUD1, RASSF2, DOCK2, PAK1, UBE2A, C12orf75, LIMS1, S1PR4, LILRB2, ADISSP, SIGLEC10, TCL1A, LPAR6, MFF, CNRIP1, RBM38, PTP4A2, RALB, NIBAN1, RASGRP4, CLEC2D, ISOC2, LAP3
Column: 41421_2018_38_MOESM2_ESM.xlsx-Human_HSPCs-Unnamed_5
Caption: HSPCs in a primed state or specific hematopoietic lineages by characteristic genes (Supplementary Fig. **S1**)  Table S1

Genes (1700): RGS1, SELPLG, GDA, MRPL34, H2AZ2, HERPUD1, SPARC, UCP2, ETFB, TMED3, MT-ATP8, CKS1B, SLC11A1, POLR2F, POLR2K, ERH, ENO1, CFDP1, R3HDM4, PYCR2, RPAIN, CTSZ, PILRA, PSMB5, PSME3, MCM2, UBE2T, TPM1, ASAH1, ILK, ALOX5AP, MTCH2, SYF2, RPL27A, NME1, AHNAK, RBBP4, IDH3B, PSENEN, CCNB2, DPY30, HNRNPAB, ACSL1, SMARCD2, ARL6IP1, RNF7, S100A4, VDAC2, NDUFB7, PFDN2, SMIM1, NDUFV2, ATP5F1B, EIF3E, MRPL21, RPL35, MS4A6A, EREG, RPS25, RPL26, BEX1, RPL6, CCT8, YWHAQ, SUN2, TCEAL8, AGPAT2, CARD19, LAMP2, SLC2A3, BNIP2, FERMT3, IER2, RPL28, MDH2, IMMT, TXNDC17, RPL12, CLEC4E, NDUFB1, ATP6V0E1, GADD45GIP1, PCLAF, AP2S1, TRA2B, MS4A3, RGS18, SON, NDUFA12, BASP1, METAP2, LARP7, ELOB, ADGRG1, PSMD6, FFAR2, ITGA2B, APEX1, IDH3G, UQCC5, ANXA11, ITGAM, PTPRE, MORF4L1, ARPC1B, TMED2, PCNP, PDCD4, EEF1E1, KRTCAP2, HNRNPA1, PLP2, MRPL37, RPL37A, FXYD5, RGS2, CALM2, SLC40A1, RPL31, LIMD2, WDR83OS, HDGF, CLEC4D, RTRAF, BBLN, QPCT, UROD, ZNF706, ATP5ME, CFD, DYNC2I2, HNRNPF, S100A10, UNG, NPM1, RAB34, ARRB2, RPL35A, JTB, NKG7, PPP1R18, MFSD1, NAA10, CAT, WASF2, RPS15A, IGFBP7, EZR, PRDX5, MAP3K13, NDUFA5, PSMD13, RPS11, CPNE3, POLR2H, TNFRSF1B, PCBP2, SET, DECR1, GNAS, JUNB, MPC1, TUBA1C, HBA2, RPL22, GATM, ARGLU1, TMEM50A, CD164, MT-ND4, FCER1A, NDUFB5, NUTF2, EEF2, RP9, RPL18, LITAF, MPC2, RPL34, CCT2, RABAC1, RPS12, THYN1, MYO1F, BEX3, ATP1B3, ZDHHC19, PARP1, DYNLL1, GLRX, ZC3H13, HM13, PCBP1, ITGB2, RABGAP1L, HLA-A, MBNL1, INTS10, EIF5A, ATP8B4, RAC2, CAPZB, ATP5MJ, SULT1A1, FEN1, CELF2, MAPKAPK3, SMIM24, SMIM26, DDX39B, TPI1, HDAC1, CCNG1, CAPZA1, HPRT1, EIF3H, CYC1, MPHOSPH6, ISYNA1, ZWINT, NACA, IQGAP1, LAMTOR5, CPNE1, G3BP1, BCLAF1, NDUFB2, ADGRE5, PSMD1, CDKN2D, RPL23, RPS20, GSTP1, RAB37, PDLIM1, RPL38, TAGLN2, MAPK14, MCM6, HIGD2A, BCAS2, TARDBP, ANAPC16, MICOS13, NUDT5, NDUFS7, CSF1R, TMED10, PNRC1, CSDE1, SELENOK, SLC39A3, SEC61B, FGL2, RFLNB, CD55, ROMO1, MGST3, NDUFS8, CAMP, RAP1B, COX6C, PMAIP1, ARPC3, RPS15, MAP1LC3B, COA3, NBDY, CCNI, OSM, DNTT, MT-CYB, JPT1, NHP2, RPN2, SOD1, RPL21, LRRC75A, CDC42, MBOAT7, LBR, GRB2, PA2G4, ANAPC5, ESF1, CEBPD, PFDN1, SPI1, OGFRL1, RNF181, CCND3, ENY2, HMGA1, C1orf162, NUCKS1, CD48, NOP56, REXO2, GMFG, DNPH1, NPM3, FKBP4, ARHGAP17, HNRNPD, CHD4, LAMP1, BST1, TMEM147, IFITM2, PNISR, REX1BD, MSN, RRM1, ARPC5, NDUFA8, DNAJC9, PTDSS1, VNN2, GABARAPL2, ILF3, CCNL1, BIN2, KDELR2, ANPEP, H1-2, ICAM3, VAT1, MT-ND1, MCRIP1, POLR2E, SIVA1, TSC22D3, DDX39A, LYZ, NLRP3, MED4, EGFL7, MRPS16, SRSF10, GRINA, MAGOH, TMEM230, MRPL52, UBE2C, KTN1, RACK1, LSM8, SDCBP, MCM5, H3-3B, GNG5, ANAPC13, HSPA5, HDC, PAPOLA, CLEC2B, TXNIP, CDK4, ALDH1A1, SERF2, F13A1, SYCE2, GTF2A2, TUFM, DDX17, RPL22L1, CD59, FOSB, MARCKSL1, WARS1, HLA-DPB1, CYBB, TSPAN32, RPN1, TMEM123, PSMB6, RPLP1, TMSB4Y, RGS19, PPIG, PSMA2, HNRNPDL, EIF1AY, MCL1, MCFD2, DHRS7, DUT, VSIR, PPP2R3C, ABCF1, HEBP1, FLOT1, MINPP1, TNFAIP3, VCP, PSMD8, SNX3, PNN, RPS10, HMGB3, NMI, HCST, TMEM106C, RPIA, MXD1, LAT2, HSPE1, P4HB, PSMC3, DDX1, M6PR, TAOK3, CDCA3, YWHAZ, MT-ND6, RPS19, SHKBP1, RPL30, PHB2, C1QA, H4C3, GNB2, STOML2, IFRD2, ATP5PF, IDI1, OCIAD1, METTL9, EEF1B2, SUB1, LSM3, MT-ND2, PPP1R15A, TSN, AHSA1, CALR, RTF1, TGIF2-RAB5IF, SRSF11, TPRKB, MGST2, PEBP1, SLC75A1, AKR1A1, AHCY, TXN, NOLC1, MANF, KARS1, LAPTM5, DDX18, NCOA7, CHCHD3, NDUFB4, TOMM22, SELL, BCL6, ADRM1, NFKBIZ, RPL36AL, SOX4, DPP7, FBXO7, PSAP, TMPO, EIF3G, PIM1, YME1L1, SMC3, PRDX6, NDUFAF3, TIMM13, ANXA3, SLPI, UQCRH, LIPA, CLIC1, ECHS1, RBMXL1, DCAF7, MEAF6, VDAC1, NUDT1, HLA-DQB1, COTL1, MT-CO1, S100A8, RNASET2, TUBB, ITGAE, CRHBP, PRPF19, HLA-DQA1, SRSF1, CDCA5, MYL6, SWI5, RNF149, RPS3, RAC1, PRSS57, SNRPB2, DYNLT1, WSB1, APOC1, DBI, PSMC4, RPL24, SSR3, TIMM9, LTA4H, ATP6V0D1, SUMO2, EEF1G, MAPRE1, MRPS14, ATP5F1E, SOD2, EIF4A2, EIF2S1, TOMM20, SMDT1, LEPROT, DDIT3, ARF4, DYSF, NFE2, BRD2, CENPW, COX7C, HCLS1, KLF2, ETFA, MT-ND3, UQCRFS1, UPF2, DNAJA1, TSC22D1, DCTPP1, TAF7, CPA3, TMSB10, STING1, SCP2, EIF3L, RHOA, NOP16, HMGN2, BSG, RAD51AP1, SPINT2, ATP5PB, PTGR1, HNRNPC, HSPA1A, BANF1, RNF10, NASP, MT2A, MYL12B, IFT25, SEC13, BLOC1S1, CHI3L1, COA1, COPE, RPL37, EIF4H, NDUFAB1, DNAJC15, CDK2AP2, MRPL18, SSR1, ADPGK, CALM3, TUBB6, CD44, WDR89, ARHGDIA, SAP18, CASP3, ZC3H15, MRPL9, CHCHD1, ATP5F1C, MRPL22, NCF2, OS9, TMEM208, NDUFA11, PRDX2, NDUFB11, SSBP1, MRPL1, ZNF22, IMP3, MS4A2, MAPK1IP1L, SDHA, NUCB2, MRPL12, UBE2L5, NONO, SRP9, MMP9, FLNA, FMC1, MEF2C, PTTG1, RPL11, RSU1, EMB, PSMA7, COX5A, TIMMDC1, MACROH2A1, PPIH, UBL5, ELOC, LASP1, LGALS3, LTB4R, RPL39, PNKD, NEDD4, ATP5MF, CENPX, GYPC, RAB1A, CXCR4, KPNA2, RAD21, ACTR2, HNRNPH1, TOMM6, HNRNPH3, PFN1, FBL, GUK1, RPS8, FXN, C19orf38, CCL4, TMEM258, BRI3, ATP5MK, CYSTM1, EIF1, MAD2L1, PRELID1, HARS1, S100A1, FKBP2, GNG12, LGALS9, EIF4A1, GP9, CORO1B, STIP1, UQCC2, CYB5R4, CNOT7, BPI, SLC29A1, PSMB1, OSTF1, SNRPE, EXOSC5, CAPNS1, RPA2, CNN2, CMTM6, EMC4, BCL2A1, KLF6, CLK1, FAM107B, UBXN4, SERPINB1, UBE2D3, PKIG, TMCO1, SLC25A3, PECAM1, DDAH2, PRR13, CD63, NFU1, TOMM5, CCT7, TBXAS1, RPS27A, MRPL27, DDX5, ANP32B, IMPDH2, PSMA3, NAA38, SF3B5, ATP5F1A, RSL24D1, NT5C3A, HLA-DPA1, MRTO4, B2M, RPS2, MYDGF, RPA3, PDAP1, DNAJB1, CD74, SCCPDH, MGST1, TPGS2, HMGN3, SNRPD3, MAT2A, COX8A, EIF4G2, MT-CO2, TYMS, IDH2, LYAR, GTF2H5, CNIH4, VPREB3, CSTA, CDC123, TLN1, ADGRG3, SNRPB, GGCT, PFKFB3, SVBP, FIS1, RPL4, NANS, CFP, UBE2I, NPC2, NUDC, COX20, ZFAND5, SRP72, IVNS1ABP, P2RX1, NAPSA, CDC37, DUSP5, EXOSC8, SLC25A4, TIPIN, DAP3, ATP5MC2, TMEM160, MORF4L2, FUNDC2, CSRP3, RHEB, VMP1, SRSF2, HBB, CYTIP, COX5B, RNASEH2B, EIF3D, C1QB, GPSM3, TIMP1, HMGN1, JAML, CD82, ERP44, U2SURP, HLA-DRB1, SPC25, MRPL4, CYBA, HOPX, MCM3, RPS26, SRI, SFPQ, ATXN7L3B, TPM4, JUN, CCT5, SIN3B, CAPG, MYH9, UQCRQ, TMEM14B, TALDO1, TFRC, PKM, MS4A1, GNS, PRRC2C, FYB1, CST7, NME4, GSTM3, CD52, CNBP, RPS27L, NRGN, ACIN1, ORMDL1, DDX24, LAIR1, TMSB4X, RAB2A, ARF1, PRDX4, CMTM2, H2AJ, CFLAR, ARPP19, ARPC4, EIF4E, MTDH, SEC11C, YWHAH, RNPS1, RBM25, PSMB8, COX7B, NDUFC1, PABPC4, SYPL1, LUC7L3, HAUS1, PSMG4, RPS23, C12orf57, GYG1, G6PD, EIF3K, SSB, SDHD, RPL8, MRPL14, LST1, TIMM8B, NCF4, GSTO1, EEF1A1, PSMD14, ATP5MC1, SSR4, MRFAP1, FCF1, FDFT1, SRM, TMBIM1, FPR1, PTBP1, C1QBP, PNKP, PTPN18, COX6B1, NUDT21, DTYMK, ST13, ARLN, CD9, CSTB, PPM1G, PTPRCAP, HLA-C, CCDC59, RAB11A, SORL1, SELENOW, PFDN6, AKR1B1, BTG1, PSMA4, CKLF, GMNN, PHF5A, XRCC5, EIF4EBP1, CCNA2, LSM4, DPM3, MESD, MS4A7, SEC11A, ALAD, MAFB, MIF, PGLYRP1, KMT2E, BAG1, COMT, LILRB2, GGH, MPO, CKS2, ERP29, EGR1, VPS28, PLSCR1, POLR2J, FCGR3B, RPS13, CALCOCO2, GRN, NIFK, HMGN5, SCAF11, POLR2L, CETN3, FDPS, BID, PSMC6, LAPTM4A, UQCRC1, CTSG, ACTR3, FCAR, LCN2, RNF130, SEC62, ARG1, GLUL, GPX4, ALDOA, PPA2, DDIT4, ARMH1, BUB3, LSM2, CKAP4, PHGDH, HMOX1, RNH1, TMEM256, HNRNPU, CARD16, RPL5, IGSF6, NAA20, RPL7L1, RETN, HNRNPA0, ATP6V1E1, MRPL13, CLTA, DKC1, RPL7, H3-3A, S100A13, CUTA, SARAF, ARHGDIB, IFNGR1, LAMTOR4, PLIN2, IRF8, S100A6, SRSF6, HNRNPK, EIF3I, VAMP8, HLA-DRB5, RAB31, LMO4, RPLP0, NAP1L1, SAMHD1, PTPRC, PTTG1IP, LTB, ELF1, ANXA7, LSM6, HSD17B11, HP, NECAP2, IER3, LSM7, MPEG1, ATP6V1G1, TLE5, OAT, PPIF, NDUFA10, IFITM3, SSNA1, FCGR2A, EIF3M, N4BP2L2, RWDD1, ETHE1, DDX21, SAT1, ABTB1, GDI2, STRAP, MRPL24, GLO1, CLEC7A, POLE3, CLEC12A, RAB14, ENSA, DAPP1, GPI, NEDD8, PGK1, CYP4F3, RPL18A, CLU, PLEK, UBE2N, RPS27, CD24, CNPY3, NIPSNAP3A, PNRC2, PPA1, KLF1, SEC61G, BZW1, CBX3, ADSS1, NIT2, SERP1, AQP1, PPID, RBBP7, RFC2, SERPINB6, NUSAP1, PSMA5, CYB5A, GNL3, GBP4, SRSF5, ZYX, TMEM167A, SLC7A7, RBX1, TSTD1, LSP1, EMC6, NAGK, SPINK2, UXT, RAN, PPT1, PARP4, AP1S2, SMC4, CTSC, ATP5IF1, TONSL, EBNA1BP2, GATA2, DRAP1, SYNGR2, TSPAN2, SERINC3, PLD3, FCER1G, LTAP1, PDCD5, EID1, EVI2B, PPIA, CSF2RB, MRPS34, NOL7, MRPL28, UBC, TUBA1B, TCP1, ARHGAP30, RPL9, FKBP3, SNRPC, MZB1, PABPC1, PADI4, NDUFS5, TMEM176B, ERGIC3, RTN3, C14orf119, H2AZ1, PSMD7, RPS7, IL2RG, BLVRA, PTMA, PRTN3, CRLF2, G0S2, LAMTOR2, POLR1F, RPL7A, CTSD, SURF4, TRIM28, LRRFIP1, CCNDBP1, TKT, MRPL20, SDF2L1, RAB27A, RPL10, CRBN, MPG, HNRNPR, AK6, STK17B, CD79A, CNIH1, EWSR1, CENPA, SMS, MYL12A, JUND, VASP, TPSB2, XRN2, CDCA7, MRPL33, NDUFB10, FHL1, CYRIB, MMP8, IFI16, ATP5MG, COX6A1, CLNS1A, MRPS18C, DAD1, SQSTM1, MYADM, TSPAN3, GLRX5, CLEC11A, CA1, MSRB1, CD177, P2RY13, ATP5MC3, TXN2, GSTK1, PRDX1, AK2, ANXA1, PSMD4, AP3S1, RNASEH2C, BRIX1, CYP11A1, ALOX5, ID2, CD37, RSL1D1, AURKAIP1, GSR, CCT3, GLIPR2, RNASEH2A, RAMP1, MED21, LSM5, RUVBL1, HAT1, CFL1, OSTC, RPL10A, LDHA, RAB13, PARVG, ESD, CWC15, UPF3B, MRPL19, COX4I1, HBD, C9orf78, TPX2, USE1, FADS1, MRPL42, EAF2, RAD23A, IFITM1, ZCRB1, MRPS12, MT-ND5, ZFP36, TCEAL4, NARS1, EMILIN2, S100A12, TBCB, RPS5, NFKBIA, GAPDH, MPST, SNRPD1, MCEE, LRG1, MRPS15, ACAT2, PTGES3, ARPC2, GNAI2, BAZ1A, HPGDS, RAB5C, NOP58, UBE2A, TAX1BP1, TECR, RPS6KA1, ALAS1, CALM1, SNRPF, PPP1CA, HNRNPM, PSME1, HNRNPA2B1, ARL2, PSMA6, ANP32E, DYNLRB1, WDR1, PRMT1, POLR2I, CA2, GLRX3, CAMLG, DENR, MRPS26, POLD2, BLVRB, KPNB1, BCAP31, HNRNPA3, COX7A2, SQOR, TCEAL9, SPCS1, FCN1, YWHAE, ZFP36L2, HLA-B, ANTKMT, SKP1, EIF2S2, PSMB2, FAM162A, CHCHD10, FLOT2, TMEM59, LDHB, NDUFS3, ATP6AP2, TGFBI, VDAC3, TSPO, CNPY2, ITM2B, ITM2C, MZT2B, NDUFC2, RRM2, PGLS, TMED9, HSP90AB1, S100A11, STMP1, GORASP2, CNRIP1, ITM2A, AQP9, SELENOS, MRPS21, NUCLEOLIN, ATP6V0B, ABRACL, HSP90B1, SERBP1, OAZ1, LMO2, YBX1, NDUFS6, ACTN1, STK16, NRROS, MRPL15, COPS9, ATP5F1D, NSA2, SDHC, EEF1D, COX17, RPL19, CCT6A, SDF4, MMP25, SRP14, CTSS, HSPA9, RPL36, CCT4, RPL36A, RPLP2, PHB1, APH1A, OST4, ID1, EIF6, ANAPC11, H2AC6, LRRC59, ANXA2, COX6B2, CTSH, FKBP1A, ATF7IP2, GATA1, XRCC6, XBP1, RAB44, DMAC1, PSMC2, HLA-DRA, PSME2, RPS18, NOP10, NCF1, BTF3, RANBP1, NOP53, PGS1, TRAPPC6A, CXCL8, ATP5PO, STOM, NDUFS2, DEK, HCK, PSMA1, GPR183, UCHL5, CD79B, RGS10, PSMF1, GLIPR1, CTSA, LMAN2, SSBP2, NDUFB8, SDHB, BST2, ACTG1, LILRB3, EMP3, CSF3R, TXNL1, RPL27, ADAM8, CD53, GRPEL1, STMN1, IL1B, MRPL43, EIF3F, RPS16, PCNA, RPS4X, CTSB, SNRPA1, PLAUR, SLTM, TMEM234, SLIRP, ILF2, SFXN1, PSMB9, CENPU, RPL23A, STXBP2, DPM1, PWP1, MYL6B, PRDX3, AIF1, PFDN5, MZT2A, RPS28, FBXL5, LCP1, CDK6, CDCA8, BRI3BP, FTL, SYNCRIP, RHOB, TMEM14C, RHOG, MDH1, SVIP, ACTB, PSMB4, SNRPD2, BOLA3, NDUFV3, SRRM1, MTF2, APRT, TUBA1A, CD4, MNDA, UQCRC2, FTH1, AMD1, PDIA6, CYTL1, SPC24, UBA52, SUCLG1, MICOS10, EIF5B, RPL15, H1-0, C3, NDUFB6, GAR1, IL6, CYCS, COXFA4, MGAM, RPS21, RPL13A, MARCHF6, SRGN, TYROBP, FAU, CEBPE, THOC7, RASGRP2, MFNG, GSN, VKORC1, THEMIS2, VAMP5, VCAN, ALDH2, EIF3A, TNIP1, GTF3A, MYB, RPSA, MRPL51, RPL41, ANKRD28, SPN, ANP32A, NT5C, ATP5PD, NDUFB9, EIF4A3, FGFR1OP2, TPT1, GABARAP, CREG1, NDUFA6, PPIB, CSF1, AIMP1, HLA-E, TPM3, RPS3A, CDKN3, SELENOT, MLEC, SAMSN1, CD69, S100P, SRSF3, LIMS1, MRPL3, CAMTA1, ELANE, CMTM7, RTN4, SEPTIN6, PLBD1, HSPA8, HMGB1, BRK1, CD68, VIM, CD14, FCGRT, YPEL5, C5AR1, BEX4, RBIS, S100A9, HSP90AA1, RPS4Y1, CHCHD2, THOC2, ADISSP, MRPS6, DUSP6, MTHFD1, TUBA4A, TAF9, CENPM, DDOST, BAX, SLC3A2, PBX1, TIMM17B, CUEDC2, TCEA1, SH3BGRL, SELENOF, ASF1B, RPS24, COMMD6, CAPZA2, NDUFS4, RPL29, LGALS1, RPL14, CIRBP, HJURP, PSMB3, PLAC8, RILPL2, GPX1, ACP1, STUB1, WASHC3, CPVL, RBM8A, SNU13, PAICS, LY6E, HMGB2, NDUFB3, ALPL, ARHGAP9, BZW2, UBB, CAP1, AURKB, SLC25A37, MRPL36, SSR2, PRPF40A, DNAJC8, LY86, IGFBP4, UBE2L3, UQCR11, TYMP, PDIA3, NCOA4, CANX, RALY, CASP1, ELOVL5, FMNL1, CPPED1, RBM3, PLIN3, SLC25A5, HK3, POMP, TAF1D, MRPL54, GCA, NUCB1, DYNC1I2, NR4A1, CIAO2A, HMBS, CD34, NINJ1, RPS6, SNRPG, TUBB4B, CSRP1, LTF, PCMT1, MT-ATP6, SPTLC2, DNAJC19, POLR1D, TMBIM6, MCM4, MPP1, UBE2V2, NDUFA2, DDT, RAB7A, IFT20, SELENOH, HLA-DMA, DSTN, PGD, HSPD1, FABP5, GUSB, CTNNBL1, CST3, ECI2, COXFA4L3, SAMM50, APOBEC3C, RUVBL2, NDUFA3, AGTRAP, ACYP1, LYN, HINT1, ATOX1, SPCS2, ARL6IP5, PTPN6, RBMX, MRPL16, PARK7, NAMPT, MYC, SH3BGRL3, SUMO3, SRSF7, EIF1AX, CD47, HSPB1, PYCARD, RPS17, SCPEP1, UQCR10, REEP5, SERPINA1, TOP2A, MTIF3, METTL26, NCOR1, TRA2A, RPL3, FUS, PROK2, MRPS24, RGL4, MCEMP1, FOS, CDA, PPHLN1, RGCC, MT-ND4L, DUSP1, TMEM176A, SYNGR1, YWHAB, IGLL1, BIRC5, PBXIP1, HSD11B1, CACYBP, MT-CO3, NUDCD2, SNX5, PYGL, PSMC1, RIPK2, ANXA5, TM9SF3, APMAP, APOE, SGK1, FGR, CMSS1, EIF3J, MCM7, PYURF, CORO1A, MRPS18B, UBA2, APLP2, TK1, DAZAP2, SSRP1, NDUFA13
Column: 41421_2018_38_MOESM4_ESM.xlsx-Human_and_Mouse_HSPCs-Unnamed_5
Caption: 1f. All clusters were distinguished by clearly reported differential gene expression modules3,6–8. Supplementary Table **S3**  Table S3

Paper: PMC6028447
